Gene lists read by software from the paper's tables and supplementary files (Rummagene). Names were converted to human gene symbols, whatever the organism studied; row order is not kept.

Genes (115): SERBP1 TP53 NOS2 CUL3 HSPD1 AKAP12 TXN AGO2 CPSF6 EWSR1 PRDX2 ESR1 HNRNPDL MAPK7 CCT7 ESD CCNB1 RPA3 ACTC1 AR PRKACA SNCA NCAPD3 FN1 ERBB2 ISG15 CAND1 SLC41A3 FYN HNRNPU EEF2 HSPA9 HNRNPA1 S100A8 ENO1 ALDOA PABPN1 PKM PSMD11 TNIP1 CAP1 MYC RPS3A RPL30 HDAC6 HTT EXOC5 CHD4 PCNA SIAH1 CDC73 TRAP1 SAR1B GMCL2 HNRNPD TBK1 EEF1A1 PUF60 RPA1 ANLN ENO3 INTS9 PRKCI ATXN1 GSK3B FKBP6 CYLD CUL4B CDKN1A HSP90AB1 HSF1 SEC62 NPM1 YAP1 SET HSP90AA1 HSPA1A SLC2A4 TPI1 TRIM25 PRDX1 PRKN PRUNE2 AK3 AGR2 RPA2 HUWE1 TINF2 MYOC EMC2 POU2F1 PGAM1 PLD2 CRMP1 APP GRIA2 TK1 ERLIN2 ANKRD10 HSPA8 SIRT1 ASS1 ACTR2 PREP LMNA DDX39B CAPZB EGFR CTNNB1 MKNK2 CAMK2A WDR5 GAPDHS PGK1 SOD1
Column: ijms-26-10441.nxml-Table_3-Gene_a

Paper: PMC12609646
